Paper: PMC13724393
Gene lists read by software from the paper's tables and supplementary files (Rummagene). Names were converted to human gene symbols, whatever the organism studied; row order is not kept.

Column: Table1.xlsx-Sheet1-Gene
Genes (6): CDKN2B, HBB, HPS1, SERPINA7, SRD5A2, XG
